Gene lists read by software from the paper's tables and supplementary files (Rummagene). Names were converted to human gene symbols, whatever the organism studied; row order is not kept.

Genes (230): ASGR1 UTP14A TAF3 ANKRD18A RGS16 ITPKC RASSF1 ANP32E CDC42BPA MOCS2 INF2 NMB DNAAF10 ANKRD36B GBP5 SMC1A PCBP4 REST ANP32B ATRX PSORS1C1 BCL3 FKBP4 SLF1 OSBPL8 NR2F1 CACNA1E FRMD8 YBX1 NCOA7 LY6E PPFIBP1 IFIT2 LARP1 NINJ1 CSRP1 STX1A EEF1E1 SUPT16H SRGN ERC1 CYTH1 CMBL CCN2 FSCN1 ATP5MC1 ANKRD11 GNB1 HSPA5 EIF4B TYW1 MAF1 H4C13 TAF9B ARPP19 FKBP1A NOL8 ZC3H3 METTL15 FOS FLOT1 WIPI2 SEC14L1 USP42 PLEKHA2 L1CAM ZWILCH PKM TCAF2 OLA1 MAN2B1 KLHL23 AKAP13 ANXA6 CHRAC1 DCBLD1 CORT NBPF10 ZC3H13 EXOC3 DDX27 KDELR3 CCDC88A SETD2 RASA4 USP40 NR2F2 CD44 BSDC1 CCDC91 HMOX1 ZNF286A ANKRD36 NBPF3 SPSB3 SRSF4 CNPY3 GTF2I SORD NABP2 CEP95 TFF1 CRY2 TTC7A DVL3 PATZ1 PARS2 LLPH MICALL2 FLNA ASRGL1 SMCO4 CFL1 TMPRSS3 AHNAK RNF122 CEP97 CCND1 NR4A2 HEY1 PABPC1 TBL1XR1 NOL10 G6PC3 ANAPC2 LAMB2 ANAPC5 PAPOLA SMOX CLPTM1 RPS2 UBLCP1 CACNA1I RRS1 CEACAM19 CAMTA2 SLC16A6 DUSP1 GSTM4 ZNF398 PAG1 RYBP ITGB3BP UBA52 CPNE5 MED17 CGAS FAM76A USP5 ARHGEF10L PA2G4 UBA1 CCN5 SPSB1 ZHX1 TBC1D8 CNTLN CCL2 NUP160 MRE11 SKP1 AKT2 TRMT13 VPS13A CTDSP2 THAP12 SDAD1 TOMM5 DNAJB2 MT-ND6 ZCCHC7 RAD50 CREB3L2 ARL8A SMAD3 SFN CTTNBP2NL SSB NFKBIZ ZCCHC17 PHLDB3 S100A13 ARID5B SCARB1 EWSR1 ZMAT2 GGTLC1 SNTA1 PPP1CC TNFAIP8 TXNIP SERBP1 RAB11FIP1 TMEM89 IMPDH1 ZC3H11A SAFB2 ZNF395 ZNF239 NUCLEOLIN DDX52 H4C2 UBALD2 ADGRG1 SLC30A1 ATL3 DDIT3 RHEBL1 EIF5 HES1 CSPP1 HSP90AB1 SRGAP1 ZNF467 ZNF831 ITSN1 APMAP KRT7 POFUT2 TNIP1 TCAP OTX1 EIF5A FZD10 ALPL PHF20L1 TUFT1 SNRNP70 OS9 GIPC1
Column: 1471-2407-12-207-S3.xls-A1789T_DE_results-Gene_Symbol; 1471-2407-12-207-S3.xls-A1789T_mapped_genes-Gene_Symbol
Caption: MutvsWT-contrast showed 17**3**  Additional file 3Microarray results of A1789TvsWT-contrast. The four tabs contain the DEGs, the pathway analysis results and the mapped genes by Pathway-Express and the ontological analysis results by Onto-Express, respectively  Click here for file

Genes (9): MRE11 PPP1CC NABP1 SMC1A TERF1 AHNAK EEF1E1 SOD2 NABP2
Column: 1471-2407-12-207.nxml--Gene_Symbol
Caption: response, some were downregulated causing an increase in genomic instability, others were upregulated (Table **3**)  Genes linked to genomic instabilityEEF1E1SMC1APPP1CCAHNAKSOD2MRE11ATERF1OBFC2AOBFC2B

Genes (1919): BYSL AHCTF1 POLD2 MGST2 ZIK1 AAGAB WDR77 WRAP53 ERBB2 MXD1 MMS19 USP47 SYCE1 BRAP SNAPIN AIFM1 GPS1 DLL3 PRMT5 ARID3A PAGR1 SFPQ TADA3 NFATC2 PNKP CHKA CCNB1 EMC10 YY1 MRC1 RNF2 NCOA4 PCLAF HLA-DQA2 TMEM185A HBZ CCAR1 FANCB COL16A1 CENPC DRAP1 KNTC1 PDS5A FKBP10 BRSK1 DRAM1 H2AB1 CRADD ELK3 PLCB3 CHEK2 ADRM1 MPG SLC7A11 RP2 MCM8 RNF169 NCOR2 NUDT3 DAPK2 CDCA5 PARK7 COP1 LRRC3B SLC25A2 CCNG1 PEDS1-UBE2V1 SMARCA4 PTPA GRHL1 CDT1 BECN1 ATF6B AICDA HDAC3 SPACA5 H1-5 CLASP1 PARP1 CKS1B RRAGB CHERP STK39 TLK1 GTF2H1 PLK4 PIAS4 XRCC5 KIN CAND2 SLC12A9 FOXL2 HDGFL3 KLRK1 MTNAP1 PPT1 ACTN4 SLC19A1 GIMAP5 INO80C FEN1 TRIP6 ORC1 PTBP1 SCHIP1 PSIP1 AGTPBP1 SYCP3 CLEC10A CLU RSF1 RNF168 TMPRSS2 RGN MAPK8IP2 MSH5 E2F3 RHOBTB2 RPRM MTHFR SETD1A RCC1 POLH RNF144B REXO2 ZNF217 MCPH1 RBL2 COPS5 RNF135 NEK1 NPC1 ZBTB17 IFI16 SSRP1 CDCA7L MRGBP HLCS ATP7A MAD2L1 DNAJB11 MTFR1 ALKBH2 BRIP1 KAT7 H2AZ1 ERCC6L2 C19orf33 ZNF273 GADD45B MFN1 KMT2A EYA2 PRELP APOC3 FCER1A HSPA1L THOC2 RPA1 BTG2 GAS7 USP45 CRYZ DCAF1 EYA3 APOBEC3B CPSF6 CYP17A1 POSTN FBXL5 ANGPTL6 BCL2L12 HP1BP3 REC8 ZMPSTE24 TOP2B SNX20 DHX9 APOBEC2 ZNF2 MEIG1 CCNB1IP1 USP1 RAD51B CHAC1 DEFB106A FANCM PAN3 TNFRSF6B UBE2D1 IL18R1 OPRPN TOPBP1 ELOVL7 DCAF7 PTH1R PARP10 SOCS3 FANCL MARS2 DNAAF19 TLK2 CDK2 HAVCR1 PARN POLR1H ITPR1 SOCS7 HTN3 ECT2 MRPL28 GSTT2 LATS2 SMARCAL1 MAGEA11 BCL6 PALB2 MTREX AKT3 CALR3 CUL4B CD248 TET1 CFD TP53AIP1 H2AC20 MTOR SLC25A15 ALKBH1 RNF4 ASH1L BPTF UCHL5 MCM5 EXO5 GPS2 PSMG3 NEIL2 SLC60A2 HERC2 ZNF93 HOXB2 WIPF2 NLRP6 RNF216 APAF1 UBASH3B FDXR MDC1 TCEAL1 POLK UBE2T CTAG1A ATRIP CHTF18 TCL1A CENPB HR LIG3 IFT122 RFX2 ZNF43 POLR2E PCDH1 NOP53 FAM107A TFG ASPRV1 CYP4X1 DDR1 RCVRN ORC2 SUPT4H1 TXNDC12 REV1 DCLK1 YWHAG UBE2E2 CD226 PARP3 NDUFS6 DTL TSSK3 NDUFC2 EXD2 TDG FBXO5 BHLHE40 KLRC4 STT3A CHTF8 DUSP14 FZR1 APBA1 COMMD6 BLMH IPO8 HAP1 POLE2 SLX1A UBE2K SPSB2 SERTAD1 KLK9 RBSN CEBPG ADAMTSL1 NMUR2 CTBP1 MED1 HERC5 AP5Z1 SKIC2 PLK2 SCYL1 DNMT3B TOB2 SETD1B AGGF1 CAT SPDYA NFIC PAN2 FBXO31 APOF MRPL15 SLX4 ADD1 NOLC1 TMSB15A TREX2 EIF4A3 SUMO2 PGBD3 SYCE2 ERMAP PIAS2 UBE2A RAB24 BUB1 PPM1D PRMT8 LMTK1 ATF5 AWAT2 PHLPP2 RDH11 SMYD2 SIPA1L1 ZNF367 SMARCAD1 UIMC1 CRBN MAT1A CUL1 DCLRE1A NHEJ1 NEDD8 SEPTIN7 ZNF569 CCDC106 SLX1B ADCY4 C1QB KRAS SAP130 MARCKSL1 TP53I3 ECSIT STATH EXOC4 SULF2 GYPA MAU2 PBOV1 RPL5 ABRAXAS1 NDUFA1 CTNND1 CNOT1 PITX3 CACNG1 ANXA7 NTHL1 THBS3 BRCC3 ABCB1 MAPK14 ATAD5 CSTF1 NMT1 SLC10A7 TP73 RSAD2 NBPF1 PPP4R3A NPDC1 PLP1 UNC5D ZNF385A ZMIZ1 FBXO6 PMM1 PPP1R13L TFAP2A PTX3 RBBP8 RFK DLL4 CDIP1 POLR2G CASP3 E2F6 HBB PLSCR4 KCNH6 XRCC4 BRCA2 TPP1 RAD18 EPGN FER1L6 RBBP5 RRP1B SIRT4 CREB5 NEK6 ZNF443 E2F7 TNFAIP1 BTG4 USP3 DYM WDR48 BICRA LSM7 CAPN1 MAPK1 TAOK1 BCL2A1 SENP5 RAG2 NME1 SIRT6 MCM10 SHROOM2 KMT2C NSMCE3 BAP1 RPAIN TBPL1 RBX1 MDM2 NPRL2 H2AX VWA5A OXTR PPM1G ITGA11 DHX16 RBL1 SEPTIN10 DDX42 TTF2 RHBDF1 UBE2V2 PSMD3 IL19 XPC ARPC1A FABP4 TRIB2 BRAF ARHGAP24 GNB3 MACROH2A1 OGG1 SLC38A4 SESN1 EGR2 SETX TP53I11 INTS3 NHLH2 SMPD4 ZMYND8 NAT10 DDAH2 GLIPR1L2 KLHDC9 LAMP3 CDC27 DBR1 CKAP4 CABLES2 HMGA2 BMP6 CHKB CCNA1 SPRY1 ALDH2 PRKDC PLRG1 MMUT NOBOX NLRP2 IAPP GSTT1 ARL6IP5 RNASEL CFL2 DKC1 TOR1AIP1 SNIP1 MBD4 PDXK PDIA4 RNF20 IRS1 SAP30L TRIM69 CNOT9 GSTA1 SIRT3 XRRA1 PCNA HNRNPK AVIL LPAR2 CNKSR1 KIF4A CYP2B6 NEIL3 CSDE1 RAD1 MC1R HIPK2 METTL16 PRPF8 RBBP4 KAT2A SLC25A31 DTX3L SRSF6 RAD51D RBM3 JAZF1 APTX SIRT5 WDR62 SUB1 MATR3 CHFR OPA1 NECAB3 EPS8L1 EDEM1 MNAT1 NFKB2 SLC7A6 ZFP90 HELB MED26 SMC3 RPS9 ALDH1A3 EMD RINT1 RFC5 CYP1B1 RPS4X FLOT2 GMNN CHL1 HNRNPH2 POLG2 FAM120C RP9 RPS15A HELLS DBF4 RING1 ITPK1 DET1 SMC1B ZFY ING2 CCNH STX2 C1D IER2 HID1 POLA1 CDKN1B SRSF11 KSR1 HBG1 PSMD6 SHMT1 MAP4K4 PYDC2 FUNDC2 NEDD4 HSD17B3 SOD1 PDRG1 SUDS3 RAG1 DDRGK1 SLC25A24 INO80B ERCC5 PSME3 MRPL19 MGST1 GMCL1 NAA15 SNAPC1 NR1H3 MCM3 RNF39 TFF3 NCAPD2 EP400 SNAPC2 LIG4 CDC34 DDB1 ASIP MED21 POLL PTPRD KMT5A GPR78 NUDT1 RB1 TMEM200A UQCRH LSR PRPF4 SF1 DUSP5 FGFBP3 MRPL49 QSOX1 GRWD1 NDRG3 TMC6 ZNF830 CSNK1A1 CRB2 TRIM28 NUDT2 TADA2B SKP2 REXO1 NUDT5 NAT2 TPP2 MBD2 IMP4 HEXA RFWD3 WNT4 CCDC22 NSD1 SDF4 IGHMBP2 PPP4R2 CBX3 GTF2F2 MYO6 TYMS MAP2K1 ALK USP50 CCT2 USP11 KCNH5 DDI1 SEC61G DUSP15 TIMP3 NAA25 AIMP2 HUWE1 NUP35 PPP5C ZMYND11 AP3B1 MAP9 ROMO1 GTF2H4 PLK5 TAL1 IFI44 CLDN3 UBE4A HMGN4 CYP3A5 USP32 MLLT1 ETV7 UBE2B SIRT1 DNASE1L3 RAD54B CYP4B1 USP4 IFI27 RAD17 CYP1A1 ARR3 BRSK2 PSMB3 PSMD14 CHD4 DNAH12 RFC4 PYCARD POLR2A DNAJC3 TOX3 FKBP6 TMBIM1 HPS1 INCA1 DNAJC12 EIF4G1 ACD BRCA1 STK11 SDK2 DUSP12 USP12 DMWD CIAPIN1 DDB2 PPIB MMEL1 RAD9B PPCS DNAJB7 HBD ZEB1 GLYAT PBK UPF1 FRRS1L PTP4A1 POLR1B RGS7 UBE2E3 GADD45G AHSA1 MECP2 HNF4A POLR2I RHOXF2 PGAP2 POLDIP2 HMOX2 PSMC3IP MXI1 PTGR2 SSBP2 XRCC2 TOPORS CRB3 NR4A1 MSH3 RRM2 WRNIP1 PRH1 CDHR5 UBC CDC45 WDR20 H1-6 CST9 BCL2L15 TERF2 GTF2H2 WDR36 RRM1 CDH13 ZMAT3 ERCC2 DPYD FOXO1 FOXN2 FPR3 HMGN1 STIP1 CNOT7 FBXO7 CADM1 FKBP2 DFFB SOX4 SESN3 POLQ PAXIP1 PROCA1 NIBAN1 HNF1B CABLES1 SMARCC1 ADCY6 HSPA4L FOXN3 EGR3 GSTZ1 ERG CAND1 CLK1 GSTM3 TACSTD2 ARG2 UBA2 USP14 DNAJB4 HSPE1 ARL11 PPP1R15A ISY1 SPRR1B ELAVL1 CNN2 SMARCD1 NRAS ABCC1 TMPRSS11D PITX1 MEN1 TRMT2B TRIM72 PFKFB3 MTCH1 CDC40 GZMH IRF9 MAGEA2B KCTD13 RPS27L POMP CIB1 CEP164 SMARCA2 APEX1 AURKA ANGPTL4 TNP1 CEP57 RAET1E KDM6A PDXP PSMG4 USP48 GPR87 TSC22D4 TRIP13 PRH2 CYP2E1 CIRBP BABAM1 MCM2 TFAP4 BLM RAD51C GJD2 PAIP1 CDC6 RFC3 MCF2L BTAF1 CCNE2 NR1H2 AKR1C1 ERO1A HLTF MBTPS1 CETN2 PSMD4 HNRNPDL FGF6 PLAAT5 NID1 SMARCA5 TEX15 CYP26B1 CDR2 TCEA3 RPA2 PPP2CA CCNA2 IPO4 CCL8 GADD45A ULBP3 ORC5 PKP1 TTC1 PANX2 CDK5RAP3 TP53BP1 TEX11 PDIA6 GJA9 CDC20 CYC1 RFC2 DCK GZMM PRPF19 SHPRH MARK3 DCLRE1C ODF2 HDAC4 POLN RRAS CYP4Z1 TRIAP1 ASH2L RECQL APOBEC3C NIP7 NECTIN1 GPD2 ZNF143 JPT1 PRPF3 MTRF1 MORF4L1 HABP2 SLC38A2 GSTP1 NXN JAML LMNB1 ISCA2 SHISA5 PSMG2 RAD9A ABCC10 ZFP42 NKX3-1 FLAD1 HEXB NOP56 NCAPG2 CUL3 DAB2IP RUVBL2 STMN1 CRABP1 IL2 DRG1 NOP10 CDC25C CPT1C MYBL2 FXYD3 RAD54L ZBTB12 PPARD PLEKHB1 USP17L2 JDP2 HDAC2 EI24 CDK5RAP1 SNAI2 APEX2 PMEPA1 GRAMD4 DIO2 UBE2V1 CFAP410 CDC25A TMEM158 RAD21 HOXA9 GPT VWA7 CLK4 SEPTIN6 PHF2 AATF PKLR COLEC11 MPLKIP NBN TCF3 UBR1 COPS6 ATF3 PLK1 TXNL1 SYCP1 TMEM200C BTBD2 CCNY PTCH1 CDC7 XRCC6 MITF NEK2 TAF1 LONP1 SMCP MBD1 EMSY SMARCC2 HERPUD1 ALB NME2 CCNG2 TMEM54 SPATC1L RAF1 RRM2B ALKBH8 TAF15 ATP6V1A CLDN8 PPP1R10 DONSON ATP10B TFF2 XRCC3 ASF1B PRRG1 UHMK1 DNAJC10 NIT1 TANC2 SWAP70 PSMC1 CEP63 SATB1 PTCHD3 WSB2 ETV1 ERCC6L EIF2AK2 ADD2 GPX5 CRYL1 NEUROG1 DUSP22 ANAPC1 USP46 CENPT RB1CC1 SOCS4 OPN3 E2F8 ZC3H12D BAX KDM2A HINT1 TIPIN RRN3 POLD1 TUBB1 SUGCT UCP1 ANKRD1 RBMX BRF2 ERCC3 SYNGR1 CSH2 NSMCE1 DHRS2 OXGR1 POLR1G CDK8 SF3B1 ZFYVE26 ABCC2 RANBP2 FANCI TRAF6 SLC38A1 ATG7 RIN1 BUB1B CDK5RAP2 RRP9 CSN1S1 IMMP2L TP53 SLK UBE2H REM1 STK36 HNRNPC ASNS SLC39A2 BMP7 FAN1 HSP90B1 MAP3K1 CDC26 APLF NUP107 HIGD1C MELK SERPINE2 PPP6C UBE2D3 OSBPL1A ZNF420 IL18BP KNL1 ATMIN DDX56 KPNA2 BCL2L2 NUP133 RUFY3 SOAT1 BCAP29 MRPL36 PMS1 NQO1 BSCL2 NUDT10 GRP GLRX BMI1 NDUFV2 CYB5R4 MTSS1 COPS8 PLCL1 ABCD1 BACH1 EXO1 PROM1 BCCIP MBTPS2 FBH1 SCP2 LUC7L3 RAD52 MRPL41 RBM17 MAPK13 GRK4 CDC73 SLCO6A1 TP53BP2 RUNX3 CES3 TFPI2 MR1 ECE1 UBE2D2 WRN OAZ3 IMPACT RNF8 SFI1 WWP2 ATP6V0D1 CLK2 TTPA BUB3 ETV6 GAPDH NIPBL PPP6R1 RPL26 CHD2 FANCD2 DPAGT1 SAP30 PRKCB APLP1 ZBTB4 DOCK7 TBP HBG2 KLHL24 HMGB4 PLXNC1 MT1X SLC27A2 ADA ESCO1 ABCD4 SPO11 BCL7A CDK5R2 PTCH2 HLX USP22 TPSG1 HTRA2 MAP3K3 YAP1 TSPAN31 PSAP MTA2 SHD RIC1 NEFM PPP4R4 TOP1 DCLRE1B GINS4 BCL2L11 NDUFB2 MOB3B PPP4R1 NEIL1 DNAJA3 PLS1 TCHP HPRT1 RAD51AP1 DAPK1 CNN1 NUDT19 RDH14 OXR1 HELQ SPATA16 OR11A1 SAP18 YIPF2 ATF2 TENT4A CCNF CENPA WSB1 DAP MUTYH CDS1 MCM3AP FOXO3 CRY1 UBQLN2 EPRS1 MAGED1 PSRC1 UBE2I MFAP5 HSPA9 WAPL SLC5A6 TCEA2 UBR2 ERCC6 TRIP10 RPL13 MXD3 FOXO4 MAPK8IP1 ERCC4 THSD1 ACTR5 CDC14B DAG1 ZNF75D CKS2 GTSE1 CASP8AP2 CARD16 BLTP3A IER3 TEAD1 REN MUS81 STAT1 PSMB2 CD5L DCPS RCHY1 NCK1 ATP6V1D CERS6 CNBP RASSF5 SIVA1 MCM9 SRCAP KHDRBS2 SRSF1 LILRB3 KIR3DL2 NDUFAF2 XRCC1 GGNBP2 ASPM POLR2B PEF1 RAB3GAP1 LTO1 STEAP3 CDK9 NFYA BIN3 RARB ADH1C SLC2A4 LSM4 BNIP3 MAP4K1 DPY30 MAD1L1 ADPRS GGN LRBA PIAS1 SRRT COQ7 IL17RB CHEK1 RORB POU2F1 SF3B3 TRAF5 KHDRBS3 ADGRB1 ESCO2 CASP8 SLMAP CDCA2 GINS2 MED4 UGCG TFDP2 CPSF3 CARM1 EME1 IGFBP3 ZNF331 NUDT15 NCAPH ID1 PPP4R3B RPL37 SDCBP2 CSPG5 TFAM THOC1 FAM3A ARHGEF5 MTMR6 MGMT BARD1 PITPNM1 CASP6 UBR5 BAZ1A HDAC10 UBE2N H1-4 TENT4B TBC1D9 ANO3 USP16 HLA-DOA EVI5 ZBTB18 RPS3 MYT1 POLR3K COX7A2L BPI CUL7 POT1 GSTM1 TRAF7 PSORS1C2 CHAF1A PTPRJ RBAK MEIS3 GSTA5 ING5 FANCE EP300 STAG3 CBX5 PCNX2 SLC10A6 RAD23A MSH4 GEMIN4 PRKCZ ERCC8 LRIG3 CHAF1B FBXW8 APOBEC3F OTUB1 H3-4 CDC5L ASB4 USP8 PIM1 CASP5 NUFIP1 GZMK SNRPE TAF1B CAPN10 HSFY1 NKRF UBE4B UBXN2B DLL1 E2F4 EZH2 ACHE ABHD4 ADGRA2 CUL4A HSPA6 FXN SCX RREB1 DIAPH1 MSH6 ABCC3 XPA TIGAR DEFA1 RRAD ING3 MAST1 RECQL4 DDX25 VGLL4 SEMA5A PUM1 CES1 FSHB ZMYM2 FKRP HOXD1 KAT5 TNKS HMGN2 TMEM97 ABCC6 HDAC9 FKBPL KDM4B COX11 COX7C AKT1 DEFA1B MT3 WDHD1 PARP14 HJURP PIDD1 STAG1 NNAT BID SP100 RFC1 CNOT8 RAD51 NUP188 SIRT2 TELO2 GPANK1 ING4 SFRP2 LRP1B ECH1 USP6 BTG3 ZNF76 G2E3 URI1 TRIP11 AKR7A2 ADAT2 RPA3 H2AB2 SLC30A9 GGH EXTL3 SAT1 NUDT21 BLOC1S2 FBXO4 INO80 RAD51AP2 ZEB2 DSCC1 HERC4 TDP2 FGF8 FANCA TP53I13 PCGF6 PLCG1 CD1E CLDN6 SMC4 HPS6 DUSP11 ZNF350 PPP2R5A CXXC5 ADIRF DUT UVRAG SMC5 SEPTIN11 MOB3A ELOVL4 SMUG1 SPTY2D1 RNH1 LRIG2 MND1 NKX3-2 SQSTM1 COXFA4L2 ITLN1 ALKBH3 HIRA ZDHHC8 SMARCB1 AMN1 GSTK1 BTRC FBXW11 REV3L NDN ADPRH CYP2F1 NOVA1 CLCA2 EAF1 DTYMK OPCML CDK10 MAGEA9 RPAP3 TWIST1 WEE1 HACD3 RPA4 CRYM HNRNPUL1 TP63 HINFP HMGB3 MTA1 EPHX1 MAP3K4 OVCA2 F2 AEN INIP DMC1 SMC6 SULT1C2 BLTP2 RXYLT1 ATM GSS STAT2 E2F1 PKIB OLIG2 SIRT7 SLX4IP MRPL12 PTPN2 ACTR6 CD82 H2AZ2 NSMCE2 TRIM24 MCL1 BIN1 OXT HMGN5 SUMO1 RSPH1 MDM4 TENM1 S100A16 SGPL1 DDX11 SP7 GTPBP6 HMGA1 SH2D2A KDM3A MAGI1 COL11A1 ADARB1 GSTT2B PRKAR1B EIF2AK3 PTTG1 MAX SBDS KCNN1 KNG1 MSL3 PLK3 ACTR8 ZNHIT1 ATR FANCF TDP1 USP7 TINF2 NCBP1 PLEKHM1 LRATD1 MYO18B COMMD3 BIRC5 POLM WIF1 DBF4B RGCC RDM1 RRP1 IMMT MED14 SEH1L PPA1 GTF2H3 BIK RMDN3 ZNF706 NTPCR TCF4 COX5A ACTG2 UHRF2 FAF1 MAP1LC3B SEPTIN9 RMI1 NOL3 LIG1 SUPT5H THG1L WWOX TM4SF4 NEDD1 DHRS4 GNL2 STON1 PPP4C CYP2U1 PPAT KLF6 TBL1Y APRT RECQL5 MCM7 SULT1C4 LRATD2 SPG11 ZDHHC2 TIPARP ELL OTULINL NXT1 PER3 CD1B BANP KAT8 CALCOCO2 RPS3A DNMT1 PARP2 CDKN2B ZSCAN21 NMT2 EPC1 CDK4 PRL TEP1 TAF12 RPF1 USP10 PER1 MKRN1 COPS2 BAZ1B MSR1 ARF4 NGLY1 PPME1 ARHGAP45 NUGGC CLSPN CLPTM1L PPP6R2 BNIP3L RAD23B FAAP24 ASTE1 USP39 UBE3A RMI2 TTK HNRNPA0 MCM6 PRMT1 GNL3 BABAM2 FANCG PRSS1 LTB PKMYT1 HNRNPA3 CTDP1 PRB1 RASSF3 IER5 AGO4 CCNI SETMAR HUS1 SPATA20 PARP9 ALDH6A1 NUP37 TOP2A ESPL1 ACTL6A NPM1 SPINK2 CDC25B CEBPE AVEN COIL SMARCA1 MNT PMS2 TYRO3 BRD9 RNF113A GPX1 MUC15 POLR1A MYO1E PMAIP1 MORF4L2 REXO4 NANP TPMT GTF2H5 RFTN1 RASGRF1 TRRAP SLC25A5 DNMT3A ADGRG2 RCBTB1 BTD DMAP1 EIF2A CYP2W1 RTEL1 NOTCH2 KLF5 NPLOC4 CST11 PRIMA1 CCNB2 AAAS UBL7 TNKS2 CHD1 ITPA BCL2L14 ERCC1 XAB2 TOP3B CDKN2A DNASE1 PIF1 CENPN SLC39A1 MAGEA2 COL11A2 CAD MRPL10 NUSAP1 ERBIN UBE2W EPHB1 KDM4A SLC6A2 RPN1 POLB ATP23 FBXW7 IL9R MED31 RP1 HMGB2 UNG TOB1 ZNF24 TCF7L2 E2F2 TENM4 SLC45A2 DNA2 MRE11 GNA12 TOP3A SPTBN1 GTF3A PEA15 DOT1L STXBP4 MAPK15 EIF2AK4 LILRA6 NEK11 NCOA5 CDK7 MLH3 EHF KCTD10 H2AC18 HPSE INS N4BP2 PSG4 TIAL1 GPR26 PGAP3 PAK3 OSGIN1 DUSP10 ULBP1 DGUOK H2AC17 DPH1 STK3 LSM1 SENP3 NUDT9 PRKN CCNO TNFRSF10C PURA EXOG DNTT DDIT4L AGXT FERMT2 H2AC8 PES1 PARP4 MAD2L2 FAAP100 TBL1X DDX3X CDKN3 PSME4 GTF2F1 CUL2 JMY UTY FEZ2 MCM4 PRIM1 MANEA LMBR1L MKI67 UHRF1 TCEA1 CSNK2A1 UBQLN1 FANCC LRIG1 TRAF1 CASP2 SLC16A1 RASSF2 UGT1A1 UBE2E1 MEI1 LILRA4 TIMELESS SMC2 SCFD2 TAF10 SRD5A2 RFX1 TPK1 CDC14A PLAA OGT FHIT SCAF11 BCL11B RNF11 PRMT6 RHBDL2 DCTD CFAP36 AIRE
Column: 1471-2407-12-207-S7.xls-Foglio1-Unnamed_0
Caption: concerning “Cell Proliferation” and “DNA damage and repair” processes, respectively (Additional files 6 and **7**)  Additional file 7Intersections among the three lists of DEGs and the list of genes related to "DNA damage and repair" biological term by Coremine  Click here for file

Genes (119): SFN UTP14A FLNA ZNF395 SCARB1 PKM ZNF286A EIF4B MT-ND6 ATL3 PABPC1 OTX1 PSORS1C1 OLA1 TUFT1 STX1A CACNA1E OS9 PPP1CC METTL15 DCBLD1 ANXA6 CNPY3 THAP12 CEP97 UBA52 GIPC1 CHRAC1 RYBP PLEKHA2 S100A13 KDELR3 CLPTM1 REST DDX52 CACNA1I RRS1 DNAAF10 VPS13A NOL10 LAMB2 ANAPC5 H4C2 EEF1E1 EIF5A CGAS SEC14L1 GGTLC1 KLHL23 APMAP CDC42BPA MAF1 CYTH1 USP40 ZC3H13 CAMTA2 G6PC3 L1CAM WIPI2 ZHX1 ASRGL1 PAPOLA SLC16A6 USP42 EIF5 ALPL TRMT13 IFIT2 ANKRD36B ANKRD36 OSBPL8 INF2 KRT7 ANAPC2 SLC30A1 CEACAM19 DDX27 CSRP1 ZMAT2 SERBP1 GTF2I SRGN LARP1 CEP95 ZNF467 IMPDH1 H4C13 SRSF4 ANP32B CMBL ATP5MC1 RNF122 TOMM5 GNB1 CSPP1 CREB3L2 CORT AKT2 DVL3 CFL1 EXOC3 LLPH TXNIP NR2F1 USP5 TTC7A SAFB2 FKBP1A LY6E SNRNP70 PATZ1 SMCO4 SUPT16H HSPA5 ITSN1 GSTM4 TAF9B MICALL2 FLOT1
Column: 1471-2407-12-207-S7.xls-Foglio1-Unnamed_1

Genes (75): NR1D1 HROB TNFSF9 ZMAT5 PPDPFL EPHB3 LYPD3 SLCO1A2 PLB1 PGM2L1 EDRF1 OSMR MB21D2 ADORA2A TMEM86B PTGR3 PMP22 PAPPA2 DHFR ERN1 SORT1 MMP3 SLC39A3 NFIX SNPH AMOTL1 TLR2 CDC42EP4 KCND3 NFKB1 ZNF416 DOK7 CCDC17 CANT1 ITGA5 MCTP2 STX11 ARMC5 AHNAK2 GATAD1 IL3RA VEGFA NDST2 DTX1 BCL2L13 IL6 TRAF3IP2 TCIM ACTR3B PANX1 TBX3 RUBCNL ZFAND5 CALD1 RIPK1 ZC3H12A FOSL2 P4HA3 RGSL1 DRD2 IGIP GRB2 RNF24 PAQR6 A4GALT GALNT10 CLIP4 PRDM1 KLF2 PLEKHH2 EPDR1 TNFRSF10B NBEA CTCFL BIRC7
Column: 1471-2407-12-207-S7.xls-Foglio1-Unnamed_2

Genes (26): USP35 PLCH2 DUSP2 VTI1A CFP DCP1A AMIGO3 NFIA MED23 PPP1R2C PLEKHF1 LCMT2 IGF2BP1 KIRREL3 EHD2 PRRC2C COL19A1 TRPM3 CXCL3 GLCCI1 SAMD4A WHRN NFIL3 PLPP3 LIMS3 ETV3
Column: 1471-2407-12-207-S7.xls-Foglio1-Unnamed_3

Genes (21): UBA1 RAD50 RASSF1 NFKBIZ ZWILCH FSCN1 SETD2 TBL1XR1 MRE11 FKBP4 ITGB3BP NCOA7 CCND1 YBX1 DDIT3 CTDSP2 PCBP4 CNTLN ERC1 ATRX EWSR1
Column: 1471-2407-12-207-S7.xls-Foglio1-Unnamed_4

Genes (55): FRMD8 SORD NOL8 NMB TFF1 CCN5 UBALD2 RAB11FIP1 PHF20L1 NBPF10 MED17 CTTNBP2NL PA2G4 RPS2 ZCCHC7 CPNE5 TMPRSS3 BSDC1 NR2F2 PPFIBP1 CD44 ZCCHC17 ITPKC ANP32E PAG1 ARHGEF10L HSP90AB1 ANKRD11 TAF3 TMEM89 NUP160 AKAP13 ZNF398 SDAD1 CCN2 ANKRD18A TBC1D8 SNTA1 POFUT2 NBPF3 ARID5B ZC3H11A ZC3H3 TYW1 ASGR1 HEY1 DNAJB2 FAM76A MAN2B1 PHLDB3 ARPP19 PARS2 MOCS2 TCAP UBLCP1
Column: 1471-2407-12-207-S7.xls-Foglio1-Unnamed_8

Genes (19): FGD6 ZBTB24 RC3H2 EDN1 ZFYVE1 DHRS3 BCAR1 PAQR7 TBC1D10A N4BP3 GK CEBPA PPP1R18 PDK4 ARID5A SOD2 PLD6 CXCL2 PLEKHG2
Column: 1471-2407-12-207-S7.xls-Foglio1-Unnamed_9

Genes (13): SKP1 NR4A2 CCDC91 SSB SPSB1 BCL3 CRY2 SLF1 SPSB3 SMC1A NUCLEOLIN NABP2 TNFAIP8
Column: 1471-2407-12-207-S7.xls-Foglio1-Unnamed_11

Genes (18): HMOX1 TCAF2 ZNF831 SMAD3 CCL2 RHEBL1 ZNF239 DUSP1 ADGRG1 HES1 SMOX FZD10 ARL8A RGS16 AHNAK GBP5 TNIP1 RASA4
Column: 1471-2407-12-207-S7.xls-Foglio1-Unnamed_13

Genes (30): WHRN CXCL3 VTI1A PLCH2 ETV3 MED23 RARA LIMS3 AMIGO3 DUSP2 NFIL3 DNAJB9 LCMT2 PLPP3 CACNB1 CFP IGF2BP1 USP35 PPP1R2C TRPM3 EHD2 SAMD4A TERF1 GLCCI1 PRRC2C PLEKHF1 NFIA DCP1A COL19A1 KIRREL3
Column: 1471-2407-12-207-S4.xls-Foglio1-Unnamed_0
Caption: expressed with similar fold changes in all the three comparisons (Figure 1) (Additional file **4**)  Additional file 4Intersections among the three lists of DEGs  Click here for file

Genes (90): TRAF3IP2 BTG1 AMOTL1 EPDR1 LYPD3 SLC39A3 CEP250 BIRC7 FOSL2 DMPK VEGFA PMP22 TCIM GATAD1 CTCFL ARMC5 TNFRSF10B PANX1 KCND3 IL3RA IL6 TMEM86B PML ZMAT5 ZNF416 EPHB3 NDST2 OSMR DTX1 PAQR6 ADORA2A TLR2 TNFSF9 NABP1 ZC3H12A BCL2L13 ACTR3B SNPH ERN1 DYRK2 ATL1 SLC15A4 IGIP P4HA3 A4GALT USP28 CDKN1A SORT1 GRB2 SLCO1A2 RNF24 NFIX HMGB1 PTGR3 CLIP4 MCTP2 ITGA5 NBEA DRD2 NFKB1 PGM2L1 PPDPFL TBX3 MB21D2 CALD1 RGSL1 ZFAND5 STX11 NUDT4 MMP3 DHFR RUVBL1 NR1D1 NEDD4L CDC42EP4 AHNAK2 HROB PLB1 PRKCE RIPK1 RUBCNL PLEKHH2 CANT1 CCDC17 EDRF1 PAPPA2 GALNT10 PRDM1 DOK7 KLF2
Column: 1471-2407-12-207-S4.xls-Foglio1-Unnamed_1
Caption: expressed with similar fold changes in all the three comparisons (Figure 1) (Additional file **4**)  Additional file 4Intersections among the three lists of DEGs  Click here for file

Genes (140): EIF5A LLPH FKBP1A CORT TTC7A CLPTM1 NOL10 ITGB3BP SLC16A6 TAF9B FSCN1 KDELR3 FLNA INF2 GSTM4 CSPP1 UBA52 TXNIP CACNA1I YBX1 SAFB2 ZNF467 PATZ1 CYTH1 RRS1 SFN FLOT1 CHRAC1 NR2F1 EIF4B OSBPL8 KRT7 ANKRD36B SETD2 DNAAF10 THAP12 LARP1 OTX1 ATL3 VPS13A STX1A SERBP1 SLC30A1 ZNF395 NCOA7 SRSF4 RAD50 RASSF1 IMPDH1 MT-ND6 ANP32B DVL3 OS9 PLEKHA2 DDX52 RYBP ITSN1 CEP95 METTL15 PSORS1C1 CGAS EWSR1 IFIT2 EIF5 ANXA6 PABPC1 ALPL ZC3H13 CTDSP2 UTP14A PCBP4 ZHX1 WIPI2 ZMAT2 KLHL23 G6PC3 CAMTA2 LY6E SUPT16H GGTLC1 ZWILCH ANAPC2 UBA1 DCBLD1 CREB3L2 GIPC1 HSPA5 SEC14L1 TRMT13 CCND1 USP42 CSRP1 AKT2 CFL1 SCARB1 CEP97 MRE11 GNB1 SRGN DDX27 ATP5MC1 LAMB2 TOMM5 OLA1 GTF2I CNTLN H4C13 PKM ATRX CMBL EXOC3 ASRGL1 MAF1 USP5 CNPY3 CEACAM19 SMCO4 ERC1 MICALL2 CACNA1E NFKBIZ L1CAM FKBP4 SNRNP70 REST PPP1CC ANAPC5 TBL1XR1 TUFT1 H4C2 ANKRD36 PAPOLA APMAP ZNF286A S100A13 CDC42BPA DDIT3 USP40 EEF1E1 RNF122
Column: 1471-2407-12-207-S4.xls-Foglio1-Unnamed_2
Caption: expressed with similar fold changes in all the three comparisons (Figure 1) (Additional file **4**)  Additional file 4Intersections among the three lists of DEGs  Click here for file

Genes (23): ZFYVE1 PAQR7 PLD6 FGD6 N4BP3 EDN1 TBC1D10A PPP1R18 CDA CEBPA BCAR1 ZBTB24 PLEKHG2 TREX1 PAK1IP1 CXCL2 PDK4 SOD2 RC3H2 TFPI GK DHRS3 ARID5A
Column: 1471-2407-12-207-S4.xls-Foglio1-Unnamed_3
Caption: expressed with similar fold changes in all the three comparisons (Figure 1) (Additional file **4**)  Additional file 4Intersections among the three lists of DEGs  Click here for file

Genes (68): ZC3H3 MAN2B1 ZC3H11A SDAD1 ANKRD11 SKP1 NBPF3 MOCS2 CCDC91 HSP90AB1 FRMD8 PHLDB3 TNFAIP8 PA2G4 CPNE5 ASGR1 ANKRD18A CRY2 NBPF10 CD44 SPSB1 RAB11FIP1 TCAP SNTA1 TMEM89 SLF1 PPFIBP1 MED17 HEY1 ZNF398 ANP32E ZCCHC7 FAM76A NMB SORD ARHGEF10L CCN2 NOL8 NUP160 POFUT2 ARPP19 AKAP13 SSB NUCLEOLIN ARID5B TFF1 NABP2 TMPRSS3 PARS2 SMC1A PAG1 TBC1D8 UBALD2 SPSB3 ZCCHC17 CTTNBP2NL CCN5 TAF3 NR2F2 RPS2 PHF20L1 TYW1 DNAJB2 BCL3 NR4A2 BSDC1 ITPKC UBLCP1
Column: 1471-2407-12-207-S4.xls-Foglio1-Unnamed_4
Caption: expressed with similar fold changes in all the three comparisons (Figure 1) (Additional file **4**)  Additional file 4Intersections among the three lists of DEGs  Click here for file

Genes (22): FOS RASA4 SRGAP1 TNIP1 SMAD3 DUSP1 CCDC88A FZD10 ZNF831 GBP5 SMOX HES1 ARL8A AHNAK NINJ1 HMOX1 RHEBL1 RGS16 ZNF239 TCAF2 CCL2 ADGRG1
Column: 1471-2407-12-207-S4.xls-Foglio1-Unnamed_5
Caption: expressed with similar fold changes in all the three comparisons (Figure 1) (Additional file **4**)  Additional file 4Intersections among the three lists of DEGs  Click here for file

Genes (143): ARID5A COL19A1 CTTNBP2NL PHLDB3 ARID5B ARL8A AMIGO3 FZD10 CCDC91 NMB RHEBL1 USP35 NR4A2 PLD6 SMOX RGS16 ZCCHC17 TAF3 TBC1D10A DCP1A SPSB1 SLF1 PPP1R2C ZNF831 CDA RAB11FIP1 PA2G4 SOD2 TRPM3 EDN1 HMOX1 PLEKHG2 CCN5 MAN2B1 FAM76A POFUT2 PDK4 ANKRD18A DUSP2 SMC1A TMEM89 TCAP MOCS2 DNAJB2 EHD2 WHRN TERF1 CCN2 DHRS3 TNFAIP8 CEBPA NABP2 VTI1A CACNB1 ZC3H11A UBALD2 HES1 SMAD3 ADGRG1 RASA4 ITPKC ETV3 NR2F2 TYW1 BCL3 TCAF2 NOL8 FOS ZFYVE1 ANKRD11 PLPP3 ZNF239 PAK1IP1 MED17 SRGAP1 NUCLEOLIN CRY2 FRMD8 DNAJB9 SORD ZCCHC7 RPS2 ZBTB24 LCMT2 CFP CD44 SKP1 FGD6 PLEKHF1 SDAD1 TBC1D8 NFIL3 TREX1 AKAP13 TFF1 CXCL3 MED23 GBP5 PAQR7 DUSP1 PPP1R18 RC3H2 LIMS3 PLCH2 UBLCP1 NFIA ARHGEF10L CCDC88A TNIP1 TMPRSS3 TFPI KIRREL3 SSB SPSB3 CXCL2 CCL2 NBPF3 BSDC1 ZNF398 ASGR1 RARA CPNE5 ZC3H3 PAG1 SNTA1 PPFIBP1 NBPF10 PRRC2C HSP90AB1 AHNAK PHF20L1 BCAR1 N4BP3 HEY1 PARS2 IGF2BP1 NUP160 GK NINJ1 ANP32E ARPP19 GLCCI1 SAMD4A
Column: 1471-2407-12-207-S1.xls-Mut_vs_WT_DE_results-Gene_Symbol; 1471-2407-12-207-S1.xls-Mut_vs_WT_mapped_genes-Gene_Symbol
Caption: MutvsWT-contrast showed **1**  Additional file 1Microarray results of MutvsWT-contrast. The four tabs contain the DEGs, the pathway analysis results and the mapped genes by Pathway-Express and the ontological analysis results by Onto-Express, respectively  Click here for file

Genes (135): PLEKHH2 ZC3H12A CALD1 EDN1 PPP1R18 HROB TLR2 A4GALT TNFRSF10B BTG1 NEDD4L PAPPA2 AHNAK SLCO1A2 TCIM TMEM86B FOS DTX1 VEGFA IL6 GALNT10 ZFYVE1 GATAD1 TFPI PGM2L1 NUDT4 SMOX SMAD3 RUBCNL DRD2 HMOX1 HES1 RIPK1 CEBPA RNF24 NBEA TBC1D10A SORT1 CLIP4 ATL1 PRKCE STX11 DOK7 KCND3 SLC39A3 PAQR6 USP28 ERN1 CCDC88A EDRF1 DHFR NFIX ARL8A CXCL2 PLEKHG2 RHEBL1 BCL2L13 SNPH IGIP CCDC17 N4BP3 FZD10 FOSL2 KLF2 TCAF2 DHRS3 P4HA3 RASA4 ARMC5 ZNF239 NR1D1 ZMAT5 ZNF416 MMP3 PAQR7 GRB2 NABP1 EPHB3 PANX1 NFKB1 SOD2 DUSP1 RUVBL1 BIRC7 CTCFL HMGB1 FGD6 LYPD3 CDC42EP4 GBP5 PTGR3 TNFSF9 NDST2 DYRK2 AMOTL1 BCAR1 PPDPFL ARID5A TNIP1 ADGRG1 CANT1 TREX1 GK MB21D2 PML NINJ1 SLC15A4 SRGAP1 TBX3 ZBTB24 PAK1IP1 PMP22 ADORA2A PDK4 PLD6 TRAF3IP2 ZFAND5 CDKN1A ITGA5 PLB1 IL3RA OSMR PRDM1 RGSL1 CCL2 CDA ACTR3B MCTP2 RGS16 ZNF831 DMPK CEP250 RC3H2 EPDR1 AHNAK2
Column: 1471-2407-12-207-S2.xls-M1775R_DE_results-Gene_Symbol; 1471-2407-12-207-S2.xls-M1775R_mapped_genes-Gene_Symbol
Caption: MutvsWT-contrast showed 173 DEGs (Additional file 1), M1775RvsWT-contrast **2**  Additional file 2Microarray results of M1775RvsWT-contrast. The four tabs contain the DEGs, the pathway analysis results and the mapped genes by Pathway-Express and the ontological analysis results by Onto-Express, respectively  Click here for file

Genes (105): OSBPL8 SCARB1 RRS1 CEACAM19 GNB1 VPS13A USP42 SERBP1 MAF1 ANXA6 NCOA7 H4C2 ZHX1 ATP5MC1 TUFT1 SRGN TAF9B LLPH SNRNP70 CREB3L2 PCBP4 DVL3 ANKRD36 CACNA1E CYTH1 DDX27 UBA1 H4C13 ALPL REST OS9 UBA52 ZNF395 CDC42BPA DNAAF10 SLC16A6 GSTM4 APMAP DDX52 LARP1 EXOC3 TOMM5 IFIT2 USP5 CNTLN CSRP1 DCBLD1 RYBP PATZ1 PLEKHA2 ASRGL1 ATRX GGTLC1 EEF1E1 CEP95 PPP1CC CSPP1 CAMTA2 ANAPC5 CMBL TBL1XR1 ZNF286A KDELR3 NOL10 CGAS ZWILCH STX1A TRMT13 SMCO4 FKBP1A WIPI2 THAP12 TTC7A OTX1 ANKRD36B ATL3 LY6E ZMAT2 G6PC3 PSORS1C1 FSCN1 PAPOLA SLC30A1 MT-ND6 KLHL23 ZC3H13 MRE11 INF2 CHRAC1 RNF122 ZNF467 SEC14L1 CTDSP2 ANP32B NFKBIZ CNPY3 SRSF4 RAD50 USP40 UTP14A METTL15 CEP97 CLPTM1 MICALL2 ERC1
Column: 1471-2407-12-207-S6.xls-Foglio1-Unnamed_1
Caption: biological terms concerning “Cell Proliferation” and “DNA damage and repair” processes, respectively (Additional files **6**)  Additional file 6Intersections among the three lists of DEGs and the list of genes related to "Cell Proliferation" biological term by Coremine  Click here for file

Genes (60): PAQR6 LYPD3 ATL1 CDC42EP4 STX11 ZFAND5 ARMC5 PANX1 SORT1 SLC15A4 RUBCNL AMOTL1 ADORA2A PPDPFL SNPH MCTP2 NUDT4 PGM2L1 DRD2 NABP1 ERN1 CCDC17 RGSL1 NEDD4L NBEA NDST2 SLCO1A2 CTCFL IL3RA P4HA3 RNF24 HROB EPDR1 TLR2 NR1D1 TRAF3IP2 ACTR3B ZC3H12A KCND3 ZMAT5 PTGR3 GALNT10 IGIP DOK7 BCL2L13 TMEM86B SLC39A3 PLEKHH2 MB21D2 ZNF416 CEP250 USP28 GATAD1 PAPPA2 HMGB1 AHNAK2 NFIX DMPK CANT1 A4GALT
Column: 1471-2407-12-207-S6.xls-Foglio1-Unnamed_2

Genes (27): NFIL3 COL19A1 VTI1A DCP1A ETV3 CFP PRRC2C WHRN SAMD4A PLPP3 DUSP2 PLCH2 PPP1R2C EHD2 USP35 TRPM3 IGF2BP1 CACNB1 AMIGO3 GLCCI1 MED23 LCMT2 PLEKHF1 DNAJB9 LIMS3 KIRREL3 NFIA
Column: 1471-2407-12-207-S6.xls-Foglio1-Unnamed_3

Genes (35): GTF2I DDIT3 FLNA CFL1 S100A13 CORT FLOT1 OLA1 ANAPC2 YBX1 EIF5 IMPDH1 PKM SETD2 CCND1 KRT7 L1CAM EWSR1 ITGB3BP FKBP4 EIF4B AKT2 HSPA5 NR2F1 ITSN1 TXNIP CACNA1I RASSF1 SFN PABPC1 SAFB2 LAMB2 EIF5A SUPT16H GIPC1
Column: 1471-2407-12-207-S6.xls-Foglio1-Unnamed_4

Genes (30): EPHB3 RUVBL1 PML TBX3 KLF2 MMP3 DHFR PRKCE GRB2 DTX1 TNFRSF10B ITGA5 CDKN1A IL6 EDRF1 VEGFA PRDM1 PMP22 OSMR TNFSF9 PLB1 CALD1 RIPK1 DYRK2 BIRC7 TCIM CLIP4 NFKB1 FOSL2 BTG1
Column: 1471-2407-12-207-S6.xls-Foglio1-Unnamed_5

Genes (52): ANKRD18A SPSB3 SPSB1 CPNE5 RPS2 FAM76A TMEM89 MAN2B1 TYW1 FRMD8 UBLCP1 PPFIBP1 SORD CTTNBP2NL ARHGEF10L NR2F2 NBPF3 BSDC1 UBALD2 CRY2 ZC3H11A RAB11FIP1 PHF20L1 SSB ZC3H3 ZCCHC7 ANKRD11 SMC1A ITPKC NUP160 AKAP13 SNTA1 ZNF398 TMPRSS3 ZCCHC17 MOCS2 TNFAIP8 TBC1D8 TCAP BCL3 PHLDB3 ASGR1 SLF1 PARS2 DNAJB2 POFUT2 NOL8 NBPF10 TAF3 ARPP19 NABP2 SDAD1
Column: 1471-2407-12-207-S6.xls-Foglio1-Unnamed_8

Genes (17): CDA CXCL2 PLEKHG2 GK ARID5A TFPI FGD6 ZFYVE1 PPP1R18 N4BP3 PAQR7 PDK4 TREX1 PLD6 PAK1IP1 TBC1D10A DHRS3
Column: 1471-2407-12-207-S6.xls-Foglio1-Unnamed_9

Genes (16): PAG1 ARID5B HEY1 NR4A2 CD44 NMB CCDC91 MED17 NUCLEOLIN ANP32E HSP90AB1 SKP1 CCN2 PA2G4 CCN5 TFF1
Column: 1471-2407-12-207-S6.xls-Foglio1-Unnamed_11

Genes (6): SOD2 BCAR1 EDN1 RC3H2 ZBTB24 CEBPA
Column: 1471-2407-12-207-S6.xls-Foglio1-Unnamed_12

Genes (11): ZNF239 TNIP1 ZNF831 RHEBL1 RGS16 SRGAP1 AHNAK RASA4 FZD10 NINJ1 TCAF2
Column: 1471-2407-12-207-S6.xls-Foglio1-Unnamed_13

Genes (11): FOS DUSP1 HES1 CCL2 SMAD3 ADGRG1 SMOX HMOX1 CCDC88A ARL8A GBP5
Column: 1471-2407-12-207-S6.xls-Foglio1-Unnamed_14

Paper: PMC3489683
